Paper: PMC4583121
Source: Rummagene, which extracts columns of genes from supplementary tables. Genes are given as human symbols even where the study used another organism, and not in the table's order.

Column: tacg-8-215.nxml--LQTS_subtype
Caption: clinical penetrance based on analysis of individuals carrying pathogenic sodium channel mutations is 16%.173 **Table 5**  Brugada syndrome by genetic subtypeSCN5AGPD1LCACNA1CCACNB2SCN1BKCNE3SCN3BHCN4
Genes (14): SCN5A KCNQ1 CAV3 KCNH2 SCN4B ANK2 KCNE2 AKAP9 CALM1 SNTA1 KCNJ5 CACNA1C CALM2 KCNJ2

Column: tacg-8-215.nxml--Culprit_gene
Caption: clinical penetrance based on analysis of individuals carrying pathogenic sodium channel mutations is 16%.173 **Table 5**  Brugada syndrome by genetic subtypeSCN5AGPD1LCACNA1CCACNB2SCN1BKCNE3SCN3BHCN4
Genes (8): HCN4 SCN5A CACNB2 GPD1L CACNA1C SCN1B KCNE3 SCN3B
